Paper: PMC6821139
Source: Rummagene, which extracts columns of genes from supplementary tables. Genes are given as human symbols even where the study used another organism, and not in the table's order.

Column: pgen.1008401.s002.xlsx-Down-regulated_heatmap-Human_Blastx_Name
Caption: indicated timepoints post-RNAi feeding. *indicates annotation by best BLAST hit. Gene list provided in **S2 Table**  Clusters obtained from hierarchical clustering of genes differentially expressed after β-catenin-1 RNAi in Schmidtea mediterranea.(XLSX)  Click here for additional data file
Genes (27): FZD10 ALDH2 WLS IGFALS SLC32A1 CTNNB1 DCLK3 SCNN1A WNT11 AXIN1 CUBN GALR2 ASIC2 TCAF2 BCKDHA HOXA9 FZD9 HOXB7 AXIN2 NPY1R HOXC6 SLC5A8 FTL GPC5 SP3 HOXC12 WNT4

Column: pgen.1008401.s002.xlsx-Up-regulated_heatmap-Human_Blastx_Name
Genes (25): LHX2 FGFR3 SPMAP1 FZD5 ZIC3 GIN1 LCOR PXDN FZD4 PPP1R3D KCNMA1 WFIKKN2 OTX1 OTP SFRP5 HIVEP2 RHBDL3 IRX6 LEF1 PKNOX2 FGFRL1 ZIC2 TACR3 RAB2B EYA1

Column: pgen.1008401.s005.xlsx-Down-regulated-Human_Blastx_Name
Caption: post first RNAi injection. *indicates annotation by best BLAST hit. Gene list provided in **S5 Table**  Clusters obtained from hierarchical clustering of genes differentially expressed after β-catenin-1 RNAi in Hofstenia miamia.(XLSX)  Click here for additional data file
Genes (23): ABCC2 GRIK2 KARS1 CTNNB1 FZD5 CNNM4 CNTN2 THOP1 HELZ2 CALML5 TCF7 DYSF MORN1 ISM1 PCSK2 KCNIP2 GUCY1A1 ASIC2 TMEM132D CAPNS2 AXIN2 HOXC10 MYOF

Column: pgen.1008401.s005.xlsx-Up-regulated-Human_Blastx_Name
Genes (52): RUNX1 VAX1 SLC6A3 SOX4 CALM2 SOX14 EPHB1 ZIC3 INSM1 SLC7A2 NR2E3 WNT8B SHOX NPC1 FOXJ3 SYT7 ACTB ISL1 LHX9 RRH RAX VSX2 OCA2 TH SCNN1B HPGDS BARHL1 RORA FOXD4 RBPMS PI16 BCL11B LHX3 CHST1 CTH STAR SIX6 EPHA5 FABP5 ZSCAN22 HES1 KLF2 NTRK1 ARID3A GFI1B PAX6 BARHL2 CALB2 OTP FZD5 PON1 HTR3A
